Paper: PMC8907656
Gene lists read by software from the paper's tables and supplementary files (Rummagene). Names were converted to human gene symbols, whatever the organism studied; row order is not kept.

Column: Table2.DOCX-1-Gene
Caption: Click here for additional data file
Genes (66): KCNB2, TMEM170B, OR2W3, SDK1, CUL9, ZNF618, SAMD4A, CAMK1D, ELAVL4, FOSL2, DENND1A, PAPPA2, NOX3, AHR, TAS2R42, KCNN3, ANKRD10, ALG6, SOX6, EPHA3, NDUFAF2, CYP1A1, ITPR2, ARNT, NOS1AP, MAN2A1, TRAIP, NEGR1, FGFRL1, DPAGT1, GTF2A1, RPL10L, TRHDE, TCF4, BMAL1, STAP2, ESRRG, IFTAP, PLEKHA5, MGMT, TAS2R1, FANCL, MSH6, GYPC, SLC9A1, SETD5, ABCG2, MLLT3, CSMD1, MTPN, FOXP1, NRXN3, OLIG2, ARTN, TRABD2B, DNAH11, CENPU, OTOL1, OPCML, WASF3, PKHD1, SRRM3, FGF1, SNX13, PAQR5, SGCD
